Gene lists read by software from the paper's tables and supplementary files (Rummagene). Names were converted to human gene symbols, whatever the organism studied; row order is not kept.

Genes (10): AQP1 AR CASP4 COX5A FLT3LG KY ME1 ME2 ME3 UBN1
Column: Table7.DOCX-0-Landfill
Caption: depth in Table 1. Specific diversity values for each landfill are included in Table **S7**  Diversity indices for sampled leachate microbiomes  Click here for additional data file

Paper: PMC4837139
